Source: Rummagene, which extracts columns of genes from supplementary tables. Genes are given as human symbols even where the study used another organism, and not in the table's order.

Genes (6): RAD54L KIF18B KIFC1 CHEK1 FEN1 RAD51
Column: fgene-11-00311.nxml--Genes
Caption: independent risk factors and were used with Eq. 3 to calculate the risk scores (**Table 2**)  Univariable and multivariable Cox regression analysis of the three-hub gene signatureCHEK1RAD51KIF18BKIFC1FEN1RAD54L

Paper: PMC7192063
